Paper: PMC9886283 (part 36 of 238)
Gene lists read by software from the paper's tables and supplementary files (Rummagene). Names were converted to human gene symbols, whatever the organism studied; row order is not kept.

Column: Table1.XLSX-target_module_up_symbol-Unnamed_211
Caption: Click here for additional data file
Genes (2467): A4GALT AACS AAK1 AAMDC AATF ABCA1 ABCA6 ABCB7 ABCC1 ABCC6 ABCD1 ABCE1 ABCF3 ABHD10 ABHD17B ABHD4 ABHD6 ABI3BP ABL1 ACAA1 ACAD10 ACADSB ACAT1 ACHE ACIN1 ACKR4 ACLY ACOT13 ACOT7 ACP3 ACP5 ACSF2 ACTN3 ACTR1A ACVRL1 ADA ADA2 ADAM10 ADAM11 ADAM12 ADAM30 ADAMTS1 ADAMTS2 ADAMTS6 ADAMTSL2 ADAP2 ADAT1 ADCK2 ADCY2 ADCY8 ADGRE5 ADH1C ADI1 ADIPOR2 ADM ADM2 ADO ADPRM ADRB1 ADSL AFF4 AFG3L2 AFTPH AGFG1 AGFG2 AGL AGO3 AGR2 AIDA AIRIM AJAP1 AK1 AKAP1 AKAP3 AKAP7 AKAP8 AKR1C3 AKR7A3 ALAD ALDH18A1 ALDH1A1 ALDH1B1 ALDH1L1 ALDH9A1 ALG8 ALOX15B ALPK3 AMD1 AMDHD2 AMPD1 ANAPC15 ANAPC5 ANGEL2 ANGPT2 ANGPTL2 ANKEF1 ANKRD10 ANKRD26 ANKRD46 ANKS1A ANO10 ANO2 ANP32A ANP32E ANXA11 AOAH AP1S1 AP1S2 AP2S1 AP3S1 AP4E1 AP5Z1 APBA2 APBB2 APLP2 APOBR APP APPBP2 AQP3 AQP4 ARAP3 ARB2A ARF5 ARF6 ARFIP2 ARHGAP19 ARHGDIA ARHGEF10 ARHGEF10L ARHGEF16 ARHGEF4 ARHGEF5 ARID3B ARID5A ARID5B ARIH1 ARIH2 ARL1 ARL4C ARL5A ARMC1 ARMC8 ARMCX1 ARMCX2 ARMCX4 ARMCX5 ARPC1A ARPC1B ARPC3 ARSB ARSF ARVCF ASAP2 ASB7 ASCC2 ASF1B ASGR1 ASPM ASPN ATAD2 ATAD5 ATF4 ATF6B ATG4B ATG5 ATIC ATP10B ATP11B ATP1A1 ATP1A2 ATP1B1 ATP2B1 ATP2B2 ATP5F1E ATP5IF1 ATP5MC2 ATP5MC3 ATP6AP1 ATP6AP2 ATP6V0E1 ATP6V0E2 ATP6V1B2 ATP6V1C1 ATP6V1D ATP7A ATRNL1 ATXN10 ATXN2L AURKA AUTS2 AXIN1 AXL AZIN1 B3GALT2 B3GALT4 B3GNT3 B4GALNT1 BACE1 BACE2 BAIAP2 BAX BAZ1A BAZ1B BBIP1 BCAN BCAS2 BCAS3 BCL11A BCL2 BCL2L1 BCL2L14 BCLAF1 BCR BDH1 BEAN1 BECN1 BET1 BEX4 BFSP1 BHLHE40 BID BIK BIN1 BIRC5 BLM BLNK BLTP3B BMAL1 BMP1 BMP5 BMP7 BNIP3 BNIP3L BOP1 BPGM BPHL BPTF BRCA1 BRPF1 BST1 BTG1 BUB1 BUB1B BUB3 BYSL BZW1 C12orf43 C1RL C1orf115 C1orf174 C1orf54 C2CD2 C2orf42 C2orf68 C6orf62 C7 C9orf78 CA10 CA4 CA5B CA8 CACFD1 CACNA1H CACNA1I CACNA2D1 CACNB4 CACNG4 CACTIN CADM1 CADM3 CADPS2 CALCOCO1 CALHM2 CALY CAMK1D CAMK1G CAMK2B CAMKV CANT1 CANX CAPN11 CAPN15 CAPZA1 CAPZA2 CARM1 CARS1 CARS2 CASC3 CASP1 CASP10 CASP2 CASS4 CASZ1 CAT CBFB CBR1 CBR3 CBS CBX3 CBX5 CBX6 CBX8 CBY1 CCDC121 CCDC186 CCDC59 CCDC9 CCDC90B CCDC92 CCDC93 CCHCR1 CCL11 CCL18 CCL2 CCL20 CCNA1 CCNA2 CCNB2 CCND1 CCND3 CCNF CCNH CCNL2 CCNT2 CCP110 CCR7 CCT4 CCT6B CD209 CD27 CD2BP2 CD320 CD55 CD86 CD93 CDADC1 CDC14A CDC25A CDC25B CDC27 CDC42EP4 CDC6 CDCA4 CDH10 CDH13 CDH16 CDH2 CDH20 CDH9 CDIPT CDK1 CDK17 CDK19 CDK2 CDK2AP1 CDK3 CDK5R2 CDK6 CDKL1 CDKN1A CDKN3 CDR2 CEBPA CEBPD CEBPZ CELF3 CENPF CENPI CEP170 CEP170B CEP350 CEP63 CEP83 CEPT1 CERK CERS2 CERS6 CES1 CFAP46 CFAP69 CFB CFD CFLAR CHAC1 CHD5 CHEK1 CHEK2 CHFR CHKB CHL1 CHM CHMP5 CHMP7 CHN1 CHP1 CHPF CHPF2 CHRNB1 CHSY1 CIAO3 CILK1 CISD1 CKAP5 CKS1B CKS2 CLASP2 CLCA2 CLEC11A CLEC16A CLEC2B CLEC5A CLEC7A CLIC2 CLINT1 CLIP4 CLPP CLPX CLSTN1 CMC2 CMTM6 CNBP CNDP2 CNIH1 CNIH3 CNKSR2 CNN2 CNP CNPY2 CNPY3 CNTRL COA1 COA4 COA7 COBLL1 COG4 COL14A1 COL1A1 COL5A3 COL6A2 COL8A2 COLGALT1 COLQ COMMD4 COPA COPG1 COPS5 COQ10B COQ2 COQ3 COQ8A CORT COX11 COX16 COX17 COX5B COX7C COXFA4 CPLANE1 CPSF7 CPT1A CPVL CR2 CRADD CRB1 CRCP CREB1 CRELD1 CRELD2 CRHR1 CRIM1 CRIP1 CRKL CRYZ CRYZL1 CSDE1 CSE1L CSF1 CSF1R CSF2RB CSK CSNK1E CSNK1G3 CSPG5 CST7 CSTA CTBP2 CTIF CTNNAL1 CTNNB1 CTPS1 CTR9 CTSA CTSO CTSS CUL4A CUTC CXCL3 CXCL5 CXCL8 CXCR4 CYB5R2 CYBA CYP19A1 CYP1B1 CYP27B1 CYP2R1 CYP4F11 CYP51A1 CYTH1 CYTH2 DAD1 DAG1 DAGLA DARS1 DARS2 DAZAP1 DBF4B DBN1 DBT DCAF4 DCLK2 DCPH1 DCUN1D2 DCUN1D4 DDB2 DDO DDR1 DDT DDX23 DDX27 DDX39A DDX3Y DDX41 DDX42 DDX46 DDX5 DDX50 DDX54 DEAF1 DEK DENND2A DENND5A DENND6B DENR DEPDC5 DERL2 DHFR DHRS12 DHX29 DHX35 DIAPH2 DIMT1 DIO3 DIP2C DIPK2B DIRAS2 DKC1 DKK2 DKK3 DLG3 DLK2 DMAC2L DNAH17 DNAH6 DNAI2 DNAJA1 DNAJB14 DNAJB2 DNAJB5 DNAJB9 DNAJC1 DNAJC10 DNAJC22 DNAJC28 DNAJC3 DNAJC6 DNAJC9 DNAL4 DOCK5 DOCK9 DOK4 DOP1B DPEP2 DPP4 DR1 DRAM1 DRAP1 DRICH1 DST DTNB DTYMK DUSP10 DUSP14 DUSP22 DUSP5 DVL1 DYNC1LI1 DYNLT1 DYNLT3 DYRK1B DYRK3 E2F2 E2F4 E2F6 E4F1 EBF2 EBLN2 EBP ECE1 ECH1 ECHS1 ECI2 EDEM1 EDN1 EED EFCAB14 EFEMP1 EFNA1 EFNB1 EFR3B EGF EGFL6 EGR4 EHBP1 EHD2 EHD3 EIF2AK2 EIF2B1 EIF2B2 EIF2S1 EIF3F EIF4A1 EIF4A3 EIF4B EIF4ENIF1 EIF4G3 EIF4H ELF4 ELMO1 ELOC ELOVL1 ELOVL6 ELP4 EMC2 EMC6 EMC7 EML3 EMP2 EMSY ENDOD1 ENG ENOPH1 ENPEP ENSA ENTPD1 ENTPD3 ENTPD7 ENTREP3 EOLA2 EP400 EPAS1 EPB41L2 EPB41L5 EPCAM EPHA5 EPHB2 EPHB3 EPOR EPPK1 EPRS1 ERAP1 ERBB3 ERBB4 ERCC3 ERCC6L ERGIC3 ERH ERICH1 ERLIN1 ERMAP ERO1A ERP44 ESD ESM1 ETF1 ETHE1 ETS2 ETV3 ETV4 ETV5 EXD2 EXO1 EXOC1 EXOG EXOSC2 EXOSC7 EXOSC8 EXOSC9 EXPH5 EXTL3 EYA1 EZH2 FABP6 FADD FADS2 FAM110D FAM114A2 FAM117A FAM120A FAM124B FAM131A FAM169A FAM174C FAM20B FAM50A FANCA FARP1 FASTK FAT1 FBL FBP1 FBXL12 FBXO11 FBXO46 FBXO7 FCGR2A FCGR3B FEN1 FER FERMT1 FEZ2 FFAR3 FGF5 FGFBP1 FGR FHOD1 FHOD3 FIBP FICD FIG4 FILIP1L FIS1 FKBP14 FKBP3 FKBP9 FLCN FLI1 FLOT2 FLT1 FOS FOXI1 FOXJ3 FOXN1 FOXN3 FPGT FPR1 FPR3 FRAT1 FRAT2 FRS2 FTSJ3 FUCA1 FXYD5 FXYD6 FYCO1 FZD1 FZD7 G6PC3 GAA GAB2 GABARAPL1 GABARAPL2 GABBR2 GABRP GAD2 GADD45A GAGE1 GAK GAL3ST4 GALC GALE GALNT7 GALT GAN GANAB GAPVD1 GARRE1 GATA2 GATA3 GATD3 GCC2 GCDH GCHFR GCK GCKR GCLC GDAP1 GDAP2 GDI1 GDI2 GDPD2 GDPD3 GDPD5 GET1 GFER GFOD1 GGA2 GGNBP2 GIGYF2 GINS3 GIPC2 GJA4 GJA5 GJC2 GLB1 GLB1L2 GLCE GLRX GLS2 GLYAT GLYR1 GMCL1 GMEB2 GMFG GMPR GNA15 GNAI1 GNAI2 GNB1L GNG12 GNG3 GOLGA1 GOLGB1 GOLIM4 GOLPH3L GOSR2 GOT1 GPER1 GPM6B GPNMB GPR153 GPR157 GPR183 GPR3 GPR4 GPR63 GPR85 GPR87 GPT GRIA1 GRIK1 GRIK4 GRIK5 GRIN1 GRK4 GRK5 GRM5 GRPEL1 GRSF1 GRTP1 GSAP GSDME GSK3A GSS GSTA3 GSTO1 GSTZ1 GTF2B GTF2F1 GTF2H5 GTF3C1 GTPBP2 GUCY1A1 GYG2 GYS1 H1-3 H2AC18 H2AC8 H2AZ2 H2BC11 H2BC12 H2BC5 H6PD HABP4 HACD3 HADHA HAGH HAPLN2 HAUS4 HAUS6 HAX1 HBP1 HDAC1 HDAC2 HDAC5 HDAC6 HDAC7 HDDC2 HEATR1 HEBP2 HECA HELLS HEPH HERC1 HERC2 HERPUD1 HES1 HGF HINFP HIPK1 HLA-A HLTF HMGA2 HMOX1 HNRNPA1 HNRNPA2B1 HNRNPA3 HNRNPAB HNRNPC HNRNPD HNRNPDL HNRNPF HNRNPR HOMER2 HOXA1 HOXA3 HOXA4 HOXB5 HOXC10 HOXC5 HOXC6 HOXC8 HP HPCA HPD HPF1 HPN HPR HPRT1 HPS1 HPSE2 HRAS HS1BP3 HS2ST1 HS6ST1 HSBP1 HSD17B12 HSF2 HSF4 HSPA14 HSPA4 HSPA4L HSPA5 HSPB3 HSPB6 HSPD1 HSPE1 HTATSF1 HYAL4 HYI HYOU1 IARS1 IBTK ICAM1 ICAM3 ICAM4 ICAM5 ICMT ID2 IDH2 IDI1 IDO1 IFIT3 IFT22 IFT25 IFT52 IFT74 IFT81 IFT88 IGF2R IGFBP5 IGFBP6 IGHMBP2 IGSF6 IGSF9B IKBKE IKZF2 IKZF3 IL11RA IL13RA1 IL15 IL18RAP IL1R2 IL1RAPL1 IL20RA IL23A IL2RG IL36R IL6 IL6R ILF3 ILK ILRUN IMMT IMP3 IMP4 IMPA1 IMPA2 IMPDH2 INA INCENP ING2 ING4 INPPL1 INSIG1 INTS11 INVS IP6K1 IPO9 IQGAP2 IQSEC3 IRF2BP1 IRF3 IRX5 ISCA1 ISG15 ISG20 ITCH ITFG1 ITGA1 ITGA6 ITGB1BP2 ITGB5 ITGB6 ITGB7 ITGBL1 ITIH3 ITM2B ITPKC ITSN2 JADE1 JADE2 JAK3 JAM2 JCAD JHY JPT1 JTB KALRN KANK2 KANK3 KANSL2 KAT2B KCNA1 KCNA5 KCNAB3 KCNB1 KCNC4 KCNIP2 KCNJ10 KCNJ3 KCNJ6 KCNJ9 KCNK1 KCNK10 KCNMA1 KCNMB2 KCNMB3 KCNMB4 KCNN2 KCNN4 KCNQ1 KCNS3 KCTD14 KCTD15 KCTD17 KCTD20 KCTD5 KDM3A KDM4B KDM4C KDM5A KDM5B KDM7A KDR KDSR KEAP1 KHDRBS1 KHDRBS2 KIAA1549L KIF14 KIF17 KIF18A KIF3C KIFBP KIFC3 KIT KLF4 KLF5 KLF6 KLF8 KLHDC2 KLHL2 KLHL21 KLHL22 KLHL24 KLHL3 KLHL4 KLHL9 KMT2B KNL1 KNOP1 KPNA2 KPNB1 KRT1 KRT10 KRT32 KRT7 KTN1 LAGE3 LAMP5 LAMTOR3 LARP1 LARP4 LARP6 LARS1 LARS2 LBR LCK LCP2 LDB3 LEPR LETM1 LETMD1 LFNG LGALS2 LGALS3 LGALS3BP LIG1 LIG3 LILRA5 LILRB4 LIMS1 LIN7C LINS1 LIPA LLGL1 LMAN1 LMAN2 LMCD1 LMO7 LMTK2 LNPEP LPGAT1 LPXN LRP10 LRP12 LRP6 LRPAP1 LRRC20 LRRK1 LRRN2 LSG1 LSM3 LSM4 LSM6 LSR LTA4H LTB LTB4R LTBP3 LTF LY6D LYN LYRM2 LZTS1 MAB21L4 MAD2L1 MADCAM1 MADD MAEA MAFB MAGEL2 MAGT1 MAK MAL MALT1 MAN2A1 MAN2A2 MAN2B1 MAN2B2 MAN2C1 MAP1LC3B MAP2K2 MAP2K5 MAP3K13 MAP3K7 MAPK1 MAPK10 MAPK6 MAPK7 MAPK8IP3 MAPKAPK2 MAPRE3 MARCKSL1 MARK2 MAST3 MAU2 MAZ MBTPS1 MC4R MCCC2 MCF2 MCM10 MCM2 MCM4 MCM5 MCM6 MCOLN1 MDC1 MDK MDN1 ME2 MECOM MECP2 MED13L MED8 MED9 MEF2D MEGF8 MELK MEOX2 MERTK MFN2 MFNG MGA MGAT2 MGMT MGP MICA MICAL1 MICALL1 MINDY2 MINPP1 MITF MKI67 MKLN1 MKRN2 MLC1 MLF1 MLLT11 MLX MMD MMP15 MOB1A MOB3B MOCS1 MOK MOSPD1 MPC1 MPHOSPH10 MPHOSPH9 MPP1 MPPED1 MPPED2 MPZL1 MRPL18 MRPL20 MRPL22 MRPL23 MRPL39 MRPL42 MRPL49 MRPS11 MRPS16 MRPS33 MRPS34 MRS2 MSH6 MSL1 MSMO1 MSRB2 MTCH1 MTERF3 MTERF4 MTF2 MTHFD1 MTHFD2 MTM1 MTMR11 MTSS2 MVD MX1 MXD4 MYCBP2 MYG1 MYH10 MYH11 MYL4 MYLK MYO5A MYO6 MYO7A MYRIP MZF1 N4BP3 NAA15 NAA16 NAAA NAB2 NACAD NAGK NAP1L3 NAP1L4 NAT9 NAV3 NBR1 NCAM2 NCAPD2 NCAPG NCAPG2 NCBP1 NCF2 NCF4 NCK2 NCOA3 NCOA4 NCSTN NDOR1 NDUFA1 NDUFA3 NDUFAB1 NDUFAF1 NDUFAF3 NDUFB1 NDUFB11 NDUFB5 NDUFB7 NDUFS7 NDUFV1 NECAB2 NECAP2 NECTIN2 NENF NEO1 NET1 NEU1 NEU3 NEUROD2 NEUROD6 NF2 NFATC2IP NFATC3 NFATC4 NFE2 NFIL3 NFKBIA NFKBIB NFKBIE NFKBIL1 NHLH1 NIP7 NIPA2 NIPBL NIPSNAP1 NIPSNAP2 NIPSNAP3B NIT2 NLGN3 NLRP3 NME4 NME5 NME7 NOAZFP NOC3L NOD2 NOLC1 NOS3 NOTCH2 NOTCH4 NOX4 NPAS3 NPC1 NPL NPLOC4 NPM3 NPR3 NPRL2 NPY NR1D2 NR1H2 NR2F6 NR4A2 NR5A2 NR6A1 NRBF2 NRCAM NRDC NRG2 NRN1 NRSN2 NSD1 NSD2 NSG2 NSMAF NT5M NTF3 NTRK2 NTSR2 NUAK1 NUCKS1 NUDCD3 NUDT1 NUDT9 NUFIP1 NUP133 NUP37 NUP42 NUP62 NUP88 NUP98 NUPR1 NXF3 NXN NXPH3 NXT1 OAS3 OFD1 OGG1 OIP5 OPRL1 OPTN OR12D2 OR12D3 ORAI2 ORC2 ORM1 OS9 OSER1 OSTM1 OTUD4 P2RX5 P2RX7 P2RY2 P4HA2 PA2G4 PACC1 PACRG PACS1 PAFAH1B1 PAK1 PAK4 PALLD PANK4 PANX1 PAPOLG PAPPA PAQR6 PARM1 PARP1 PARP11 PARVA PAXIP1 PBK PBX3 PC PCBP4 PCCB PCDH9 PCDHA9 PCDHB11 PCDHB3 PCDHGC3 PCGF2 PCGF3 PCLAF PCNT PCNX2 PCSK1N PCSK5 PCYT1A PCYT2 PDCD4 PDCD6 PDE1B PDE6B PDE7B PDGFA PDGFB PDGFC PDGFRA PDHB PDIA6 PDK1 PDK3 PDLIM3 PDS5A PDSS2 PDYN PDZD7 PDZD8 PEA15 PEBP1 PECR PELI1 PEPD PEX1 PEX11A PEX16 PEX5L PFAS PFKFB1 PFKFB3 PFKM PGAM1 PGAP2 PGD PGGHG PGLS PHB1 PHB2 PHC1 PHF8 PHGDH PHKA2 PHKB PHKG1 PHKG2 PHLDA2 PHLDA3 PHLPP2 PHTF2 PI4K2A PIAS2 PIAS4 PICALM PID1 PIGB PIGN PIGZ PIK3C2G PIK3R3 PIK3R5 PINK1 PIP4K2B PITPNA PKM PLA2G15 PLA2G7 PLA2R1 PLAAT1 PLAC8 PLCG1 PLCH1 PLCH2 PLD1 PLEKHA4 PLEKHJ1 PLEKHM2 PLEKHO1 PLEKHO2 PLK1 PLLP PLPP3 PLPPR1 PLPPR4 PLSCR1 PLVAP PLXNB1 PNPLA2 PODXL2 POF1B POFUT2 POGK POLA1 POLA2 POLDIP2 POLE2 POLE3 POLH POLR1C POLR2A POLR2D POLR2G POLRMT POP4 POP5 POP7 POR POSTN PPA2 PPARA PPARD PPARG PPAT PPFIA2 PPIF PPIH PPL PPM1D PPP1CC PPP1R12B PPP1R14B PPP1R15A PPP1R37 PPP1R3C PPP1R9A PPP2R2A PPP2R3A PPP2R3B PPP2R5B PQBP1 PRAF2 PRAMEF10 PRC1 PRDM1 PRDM10 PRDM13 PRDM2 PRDX1 PRDX2 PREP PRICKLE3 PRIM2 PRKAA1 PRKAG2 PRKAR2B PRKCG PRKCH PRKCQ PRKCSH PRKCZ PRKD1 PRKDC PRKG1 PRKRA PRKX PRMT1 PRMT2 PRMT2IP PRMT5 PROM1 PRORP PROS1 PRPF3 PRPF31 PRPF39 PRR15L PRR3 PRR36 PRR5L PRRG2 PRSS16 PRSS53 PRUNE1 PSMA3 PSMA5 PSMA6 PSMB6 PSMB7 PSMB8 PSMC1 PSMC4 PSMC6 PSMD3 PSMD8 PSMD9 PSME3IP1 PSME4 PSORS1C2 PTBP1 PTBP2 PTCD2 PTCH2 PTDSS2 PTGES PTGES2 PTGES3 PTGIS PTGS2 PTK2 PTK6 PTPN1 PTPN12 PTPN3 PTPRC PTPRG PTPRH PTPRN PTPRO PTPRT PTPRU PTS PTTG1 PTTG1IP PTX3 PUF60 PUM2 PUS1 PXMP2 PYCARD QPCT R3HCC1L R3HDM2 RAB14 RAB20 RAB21 RAB31 RAB3GAP2 RAB40B RAB4A RAB5B RAB9A RABEPK RABIF RAD1 RAD21 RAD23A RAE1 RALA RALB RALGAPA1 RALGDS RALGPS1 RAMP1 RANBP10 RANBP2 RANBP6 RAP1GAP2 RAPGEF4 RARB RARRES1 RASA2 RASA3 RASGRP1 RASGRP3 RASL12 RB1 RB1CC1 RBBP4 RBBP5 RBBP7 RBKS RBM14 RBM15B RBM26 RBM41 RBM42 RBM47 RBM6 RBM8A RBMS1 RBMS2 RBP4 RCN1 RCOR1 REEP4 RELB RER1 RERGL RESF1 RETREG1 RFC3 RFC5 RFNG RFX3 RGL2 RGP1 RGS11 RGS16 RGS5 RHBDL1 RHEB RHOB RHOBTB2 RIC3 RIC8A RIGI RIN2 RIN3 RINT1 RIPK1 RMC1 RNASE6 RNASEH2A RNF103 RNF122 RNF19A RNF19B RNF208 RNF220 RNF31 RNF41 RNF6 RNFT1 RNPEP RNPEPL1 ROM1 RPAP2 RPAP3 RPGRIP1L RPH3AL RPIA RPL18 RPL19 RPL27A RPL28 RPL31 RPL32 RPL34 RPL35A RPL37 RPL37A RPLP0 RPP40 RPRM RPS12 RPS15A RPS19 RPS2 RPS24 RPS25 RPS27A RPS27L RPS6KA1 RPS6KA5 RPS6KB1 RPS8 RPUSD2 RRAGC RRAS2 RRM1 RRN3 RRP1 RRP15 RRP1B RRP7A RRP8 RRS1 RSAD1 RSBN1 RSL1D1 RSRC2 RSU1 RTRAF RUNX1 RUVBL1 RUVBL2 RWDD2B RXRB RXYLT1 S100A10 S100A11 S100A13 S100A2 S100A3 S100A9 S1PR4 S1PR5 SAC3D1 SACK1E SACM1L SACS SAFB SALL2 SAMD4B SAR1B SATB2 SAXO6 SCAMP2 SCAP SCCPDH SCMH1 SCML2 SCN3A SCN4A SCN8A SCNN1B SCP2 SCPEP1 SCRN3 SDAD1 SDC3 SDCBP SDF4 SDHAF3 SDHB SDS SEC11A SEC23A SEC23B SEC24A SEC24B SEC31A SEC61A1 SEC61A2 SEC63 SECISBP2L SELE SELL SELP SEMA3B SEMA3F SEMA4D SENP3 SENP6 SEPHS1 SERINC1 SERP1 SERPINB8 SERPINE2 SERTAD2 SERTAD3 SESN1 SETD1B SETD5 SF1 SFN SGCB SGK1 SGK2 SGPL1 SGTA SH2B3 SH3BP5 SH3GL2 SH3GLB1 SHANK2 SHFL SHMT2 SIAH2 SIGLEC7 SIGLEC8 SIK3 SINHCAF SIRPA SIRT4 SIRT7 SIX1 SKI SKIC2 SKIC8 SLC10A3 SLC11A2 SLC12A5 SLC15A3 SLC16A4 SLC16A6 SLC17A9 SLC19A1 SLC1A4 SLC20A1 SLC22A17 SLC24A2 SLC25A10 SLC26A2 SLC27A2 SLC27A3 SLC2A5 SLC33A1 SLC35A3 SLC35B1 SLC38A10 SLC39A14 SLC46A3 SLC4A2 SLC4A4 SLC4A7 SLC67A2 SLC7A11 SLC8A2 SLC8B1 SLCO3A1 SLIRP SLTM SMARCA2 SMARCC1 SMARCD2 SMARCE1 SMC4 SMG9 SMOX SMPD1 SMTN SNAPC4 SNCAIP SNCB SNRPA1 SNRPD1 SNRPG SNRPN SNU13 SNUPN SNW1 SNX11 SNX19 SNX2 SNX27 SOAT1 SOCS2 SORCS3 SORD SORT1 SOS1 SOX10 SOX18 SP4 SPAG1 SPAG7 SPAST SPATA2 SPATA2L SPATS2L SPC25 SPCS1 SPDL1 SPG21 SPN SPOCK3 SPON2 SPP1 SPRED2 SPRYD7 SPTLC2 SQLE SQOR SRCAP SREBF1 SRGAP3 SRM SRPX SRPX2 SRRM1 SRSF3 SRSF6 SRSF7 SS18L1 SS18L2 SSBP1 SSBP2 SSNA1 SSR1 SSR3 SSX7 ST18 ST3GAL1 ST3GAL5 ST6GAL1 ST6GALNAC2 ST7 STAC STAG2 STAMBP STAP2 STARD5 STIMATE STK10 STK24 STK38L STMN1 STN1 STOML1 STON1 STRAP STX10 STX12 STX17 STX7 STXBP1 STXBP5L SUB1 SUCLG2 SUGP2 SUPT20H SUPT5H SUPT6H SUPT7L SUSD4 SUSD5 SUV39H1 SUZ12 SYK SYNCRIP SYNDIG1 SYNGR3 SYNJ1 SYNJ2BP SYP TAB2 TAC3 TACC2 TACC3 TAF10 TAF12 TAF1A TAF4B TAF5L TANC2 TAOK2 TAS2R16 TASOR TASOR2 TATDN2 TBC1D1 TBC1D13 TBC1D16 TBC1D22A TBC1D5 TBC1D9B TBCCD1 TBR1 TBX5 TBXA2R TCEAL4 TCF3 TCF7L1 TCFL5 TCL1A TCN1 TCP1 TCP11L1 TCTN1 TCTN3 TDP1 TDP2 TEAD4 TEDC2 TEFM TEK TERF1 TERT TESK2 TEX14 TF TFAM TFDP1 TFG TFIP11 TGFA TGFB1 TGFB3 TGOLN2 TGS1 THAP12 THAP7 THBS1 THBS3 THRA THRAP3 THUMPD1 TIMELESS TIMM13 TIMM50 TIMM8A TIMP2 TIMP4 TIPARP TK2 TKFC TLE4 TLN2 TLR8 TM4SF1 TM4SF5 TM9SF3 TMA16 TMBIM1 TMED10 TMED3 TMED5 TMEM106B TMEM109 TMEM11 TMEM126B TMEM131 TMEM135 TMEM140 TMEM144 TMEM14B TMEM158 TMEM183A TMEM185B TMEM187 TMEM35A TMEM39A TMEM41B TMEM53 TMEM59L TMEM80 TMEM8B TMUB2 TMX1 TMX2 TNC TNFAIP1 TNFRSF10B TNFRSF11A TNFRSF21 TNFRSF25 TNFSF10 TNFSF15 TNIP1 TNNI3K TNS4 TOMM22 TOP2B TOP3B TOR1A TOR1AIP1 TOR4A TP53 TP53I3 TP63 TP73 TPCN1 TPD52L1 TPMT TPP1 TPSAB1 TPX2 TRA2B TRADD TRAF3 TRAF6 TRAFD1 TRAPPC11 TRAPPC13 TRAPPC3 TRAPPC6A TRAPPC8 TREM1 TREM2 TRIAP1 TRIB3 TRIM13 TRIM15 TRIM23 TRIM29 TRIM31 TRIM37 TRIM38 TRIM45 TRIM46 TRIM5 TRIP10 TRMT13 TRMU TRNAU1AP TRO TROAP TRPC1 TRPM1 TRPM2 TRRAP TSC1 TSC22D1 TSC22D3 TSC22D4 TSEN2 TSKU TSNAX TSNAXIP1 TSPAN1 TSPAN12 TSPAN8 TSPO TSPYL2 TSPYL4 TTC17 TTC3 TTC9 TTF2 TTLL1 TTLL7 TTYH1 TUBB TUBGCP4 TUFT1 TUSC3 TVP23B TWF2 TXNL4A TXNL4B TXNRD1 TXNRD3 TYROBP UAP1L1 UBA5 UBA52 UBA6 UBA7 UBAP1 UBAP2 UBB UBE2J1 UBE2K UBFD1 UBIAD1 UBN1 UBQLN2 UBR2 UBXN1 UCK2 UFC1 UFM1 UFSP2 ULBP2 ULK1 UNC119B UNC5B UNG UNKL UPB1 UPF1 UQCRFS1 URB2 URM1 USB1 USE1 USF2 USP1 USP27X USP32 USP47 USP48 USP49 USP6NL USP7 UTP11 UTP25 VAMP4 VAPB VAV3 VBP1 VCL VCPIP1 VCPKMT VIPAS39 VIPR2 VNN1 VNN2 VOPP1 VPS26C VPS41 VPS52 VPS53 VPS54 VRK1 VSIG10 VWA5A WARS2 WASF2 WASHC4 WDR1 WDR12 WDR19 WDR26 WDR46 WDR47 WDR62 WDR7 WDR73 WDR82 WDTC1 WFDC1 WIF1 WIPF2 WIPI1 WIZ WNT4 WNT6 WRN WSB2 WWC3 XAB2 XDH XPA XPC XPNPEP3 XPO1 XPO4 XPO7 XPOT XRCC5 YBX1 YEATS4 YIF1A YIPF4 YLPM1 YPEL1 YPEL5 YRDC YTHDC1 YTHDC2 YTHDF2 YTHDF3 YY1AP1 ZBED5 ZBTB22 ZBTB33 ZBTB35 ZBTB44 ZBTB48 ZC3HAV1 ZCCHC10 ZCCHC2 ZDHHC24 ZDHHC7 ZFAND3 ZFHX2 ZFHX4 ZFP2 ZFP30 ZFP36 ZFP64 ZFR2 ZFX ZFYVE21 ZMAT3 ZMIZ1 ZMYM4 ZNF106 ZNF112 ZNF117 ZNF132 ZNF135 ZNF136 ZNF140 ZNF143 ZNF154 ZNF165 ZNF174 ZNF180 ZNF202 ZNF235 ZNF250 ZNF277 ZNF280B ZNF304 ZNF331 ZNF33B ZNF34 ZNF343 ZNF35 ZNF354A ZNF430 ZNF440 ZNF451 ZNF467 ZNF510 ZNF532 ZNF571 ZNF589 ZNF609 ZNF623 ZNF671 ZNF672 ZNF688 ZNF696 ZNF706 ZNF750 ZNF75D ZNF839 ZNHIT3 ZSCAN18 ZXDC ZYX
